Source: Rummagene, which extracts columns of genes from supplementary tables. Genes are given as human symbols even where the study used another organism, and not in the table's order.

Genes (8): MTNR1B PPARG IGF2BP2 JAZF1 SLC30A8 TCF7L2 CDKAL1 FTO
Column: nihms557904.pdf-2-Locus; NIHMS557904-supplement-1.pdf-22-Unnamed_0
Caption: A list of members and affiliations of each consortium appears in the **Supplementary Note**

Genes (36): MTNR1B PEPD CDC123 KCNJ11 RBMS1 CDKAL1 DGKB AP3S2 BCAR1 GCC1 VPS26A PSMD6 GIPR KCNK16 NOTCH2 TCF7L2 RASGRP1 PROX1 KCNQ1 HMGA2 ZFAND3 SPRY2 TSPAN8 GCKR ZFAND6 ADAMTS9 JAZF1 HNF4A THADA GCK KLF14 PTPRD ZBED3 TLE4 CILP2 GRB14
Column: NIHMS557904-supplement-1.pdf-8-Unnamed_0
Caption: A list of members and affiliations of each consortium appears in the **Supplementary Note**

Genes (28): PRC1 ADCY5 SLC30A8 UBE2E2 SRR GLIS3 BCL11A HMG20A C2CD4A GRK5 IRS1 RND3 HNF1B IGF2BP2 KLHL42 HNF1A ANKRD55 DUSP8 ANK1 TP53INP1 TMEM163 MAEA PPARG CCND2 MC4R TLE1 ZMIZ1 WFS1
Column: NIHMS557904-supplement-1.pdf-9-FTO
Caption: A list of members and affiliations of each consortium appears in the **Supplementary Note**

Genes (29): LYPLAL1 PLEKHA1 CPNE4 SAMD15 SLIT3 FAM241B TMEM18 MED13L CDK14 LAMA1 APOC1 TMEM154 ARL15 LPP MPHOSPH9 IL20RA CRHR2 CENPW ATP2B2 VEGFA PLAC9 MSRA RNF6 ETV1 FAF1 PTEN PCBD2 WNK2 PKP1
Column: NIHMS557904-supplement-1.pdf-11-Unnamed_0
Caption: A list of members and affiliations of each consortium appears in the **Supplementary Note**

Genes (5): FAF1 LPP TMEM154 MPHOSPH9 ARL15
Column: NIHMS557904-supplement-1.pdf-12-Unnamed_0; NIHMS557904-supplement-1.pdf-13-Unnamed_0; NIHMS557904-supplement-1.pdf-15-Locus; NIHMS557904-supplement-1.pdf-16-Locus; NIHMS557904-supplement-1.pdf-17-Locus; and 2 more
Caption: A list of members and affiliations of each consortium appears in the **Supplementary Note**

Genes (30): RGS1 RASGRP1 SH2B3 CTLA4 STAT4 IL2 IL2RA PRKCQ LMO7 PTPN22 IL10 IL27 TAGAP EFR3B CYP27B1 PTPN2 GPR183 BACH2 TYK2 SKAP2 TNFAIP3 UBASH3A AFF3 DLK1 INS IL2RB IFIH1 ORMDL3 CD226 GLIS3
Column: NIHMS557904-supplement-1.pdf-14-Unnamed_0
Caption: A list of members and affiliations of each consortium appears in the **Supplementary Note**

Genes (6): HLA-C HLA-DRB5 HLA-DRB1 SSR1 ABCB9 KMT5A
Column: NIHMS557904-supplement-1.pdf-20-Transcript
Caption: A list of members and affiliations of each consortium appears in the **Supplementary Note**

Genes (5): PITPNM2 ABCB9 TCF19 SSR1 OGFOD2
Column: NIHMS557904-supplement-1.pdf-21-Unnamed_3
Caption: A list of members and affiliations of each consortium appears in the **Supplementary Note**

Paper: PMC3969612
